Source: Rummagene, which extracts columns of genes from supplementary tables. Genes are given as human symbols even where the study used another organism, and not in the table's order.

Genes (10): FADS2 FABP4 GPD1 PNPLA2 FABP3 PLPP1 PLA2G4A CHKA GAPDH FABP7
Column: ab-25-0268.nxml-Table_1-Gene

Genes (22): ACKR3 ACTA1 TNNT3 ZNF106 ANLN TEX2 COL4A5 SLC2A3 TENT5C STC2 EFEMP1 SLC15A2 MYOM2 FLNB CLDN5 PIK3R1 PLPP1 KLF15 COL14A1 GSN SLC40A1 SLC37A1
Column: ab-25-0268-Supplementary-3.pdf-0-Symbol

Genes (24): FBLN1 HACD1 UHRF1 MYOZ1 GATM ASPN ITGA4 LY6E SMOC2 LAMA2 MYOT NRSN1 NIBAN1 IGF1 DHRS7 CLDN1 SLC25A12 PLBD1 CKMT2 SRL RRM2 CCR8 EEF1A2 ZBTB16
Column: ab-25-0268-Supplementary-3.pdf-1-SLC16A7

Genes (21): KPNA2 CCN2 SMC4 PTPRC SYNE1 PTPRE CAMK1D ADGRL3 GAS2L3 EPAS1 GASK1B TEC ST8SIA2 IGSF10 CCNA2 SYNPO2L MTUS2 CLIC5 CCL4 RNF152 SERPINB2
Column: ab-25-0268-Supplementary-3.pdf-2-mmp11

Genes (24): WDFY4 CSTB NFKBIZ SFMBT2 NEB FGD5 BUB1 TAGLN ADRB2 ATP6V0D2 COL20A1 CDK1 RGS10 FREM2 LY86 FABP7 SLITRK1 NUP210 LYZ MMP27 DIO2 CYGB SPP1 CSF2RB
Column: ab-25-0268-Supplementary-3.pdf-3-KCNJ8

Genes (21): TMEM121 TIMP4 CYBB CARD11 SH3BGR PTPN5 LCP1 MATK BUB1B JADE1 SLC6A2 LY6E NDC80 FGL1 FGFR3 CNN2 MMRN2 CYTL1 TFEC COL24A1 TM6SF1
Column: ab-25-0268-Supplementary-3.pdf-4-Il1r1

Genes (24): NCAPG NTRK3 TRIM67 PFKM PEX5L CKAP2 GFRA4 CSTA DEPDC1B APBB1IP INCENP ECT2 RAC2 PLK1 ALS2CL INPP5D ENTPD2 LYPD1 SYNGR3 TYR LAMP3 ADRA2A TMEM26 CENPF
Column: ab-25-0268-Supplementary-3.pdf-5-MAOA

Genes (23): CCK STK10 DSP SLC2A5 TRIM27 MOXD1 SUCNR1 RASGRP3 TENM2 SLC9A2 CDH20 TRPC3 SCG5 RACGAP1 GPR183 LVRN TMEM132C ENO2 CIT IL15 PROKR1 DEPDC1 EPCAM
Column: ab-25-0268-Supplementary-3.pdf-6-STIMATE

Genes (21): TMEM71 ADAMTS19 KNL1 MYH1 MYBPC1 LCP2 TBXAS1 KIF14 RAB10 LRRC3B LMCD1 MYCT1 PIK3R6 IL20RA KCTD16 HEY1 EXO1 SEC23A RIC3 WNT11 ELN
Column: ab-25-0268-Supplementary-3.pdf-7-CCL3

Genes (24): PCDH1 MCM10 PTPRZ1 SLA ANKRD6 HEYL CHST11 ARHGEF9 FAM13B ANKRD29 SAMD9 P2RX7 CHL1 MRC1 ZFPM2 CDC45 PDLIM4 COLEC11 IL2RG KDR PARP8 TNFSF10 ACVR1C PARPBP
Column: ab-25-0268-Supplementary-3.pdf-8-TSHR

Genes (22): DCK IQGAP3 UBQLN1 RGCC CCN5 DOCK8 TFPI2 CA8 RGS18 CD1D CNTNAP2 FLT4 ASZ1 RFFL LAMTOR2 VEGFD PECAM1 ESRRB FKBP5 CDCA8 ARAP3 TP53I11
Column: ab-25-0268-Supplementary-3.pdf-9-SLC16A12

Genes (26): GABRD ERBB4 TASL F8 ARHGEF4 CCL4 COL12A1 HRH3 B3GALT5 CD47 ADCY1 GLIPR1 CCR5 BTF3 DHRS12 KIF2C PIMREG SBSPON IL18R1 ELAPOR1 VLDLR DCHS2 BNC1 VWF CORO2B CDH5
Column: ab-25-0268-Supplementary-3.pdf-10-RGS4

Genes (25): TM4SF1 NTSR1 MOV10L1 ABLIM2 DCSTAMP MDM4 ADAMTS19 CD74 ANGPTL7 ARX COL14A1 CCN2 HHLA2 UNC13D NLRC5 KIT CACNA1G ITGA11 IGSF11 XDH RAB11FIP4 CDCA7 ADGRL4 PKP2 C3orf52
Column: ab-25-0268-Supplementary-3.pdf-11-AKR1B10

Genes (20): SPTY2D1 TLR4 ANGPT2 SAMD12 WNT2B DPP10 PRKCH PRDM1 IL18 KCNK13 KIF18A DACH1 FOS KAZALD1 TMEM132B GPR12 SGK3 CNKSR3 MAP3K15 ANGPT4
Column: ab-25-0268-Supplementary-3.pdf-12-TMEM40

Genes (22): MYLK2 CLEC19A RET HTR2A PLA2G4E FBLN7 CDH12 TLR5 BANK1 SMIM32 LRP8 TM4SF18 UNC5C GPRIN3 PHACTR1 PLAU EVI2A KIF23 STIL SLC2A6 USP18 ATP8A2
Column: ab-25-0268-Supplementary-3.pdf-13-Timd4

Genes (20): FLT1 CR1 GPR82 MGAT4C RGS5 EVI2B OPRM1 NEK2 CENPE CCNB3 EDIL3 SYPL2 EPHA2 H2AC20 PRDM8 OIT3 RAD54L CSF1 STEAP4 ABI3BP
Column: ab-25-0268-Supplementary-3.pdf-14---

Genes (18): SPAG17 PLAU ALOX5AP RASGRP1 CENPN GRM7 COL8A2 DEPTOR SKA3 VWA2 CNTN3 MRC1 LRRK1 AQP4 ST6GALNAC2 CCDC68 SPC25 SRD5A2
Column: ab-25-0268-Supplementary-3.pdf-15-CCL5

Genes (18): CDCP1 NCF2 SLC22A4 CAV3 NTN4 ITGB2 LTC4S CBS PREX2 ARHGAP9 NCF1 MYO1G SNTG2 RAMP2 RASA4 KIF18B AFAP1L1 RND2
Column: ab-25-0268-Supplementary-3.pdf-16-ASB11

Genes (22): NXPH2 SH3TC2 DCC CARD9 HMCN2 F9 MKI67 ALDOB PTPRB KIRREL3 ARG2 KIF2A CUBN CYSLTR2 NCF4 RIPOR1 TRPC6 DNAH5 SCG2 METTL6 MFRP CYCS
Column: ab-25-0268-Supplementary-3.pdf-17-MBOAT1

Genes (23): RHOH PLA2G6 ALK EDNRB SELP COXFA4L3 NTAQ1 H2AC20 SCEL COL9A2 CSF2RA SERPINB12 SASH3 SORBS3 NAALAD2 ELOVL4 PRAG1 ARHGAP15 SPRY3 DUSP5 CD300E APOLD1 DNAH10
Column: ab-25-0268-Supplementary-3.pdf-18-Apc2

Genes (25): HAUS1 SLC6A4 EGFL7 PTK2B DEK FCGBP CFAP97D1 DOK2 INHBA TMEM268 HAPLN3 COL2A1 REM1 BLNK GAP43 NPY2R KLHL4 OTOG IFIT5 TMEM196 CD1D DUSP4 PCDH12 DLL1 P2RY2
Column: ab-25-0268-Supplementary-3.pdf-19-CLEC2D

Genes (20): CMPK2 SOX17 TRIM14 ABRA FAAH2 NDST4 CXCL8 B4GALT6 ASS1 EPN3 FGF16 MDGA1 IKBKE CENPO ADAMTSL5 RASSF9 PLCD3 SLC22A3 NINJ2 ANOS1
Column: ab-25-0268-Supplementary-3.pdf-20---

Genes (23): ARHGEF5 NTAQ1 TRAF3IP3 RFT1 SYT4 PLVAP ACKR2 TNIP3 ABCG4 RHCG TLR7 CD83 NCBP3 DLEC1 PENK SAMD13 LEKR1 TAFA2 FKBP1B DSC2 SLC17A8 BPIFB4 PTHLH
Column: ab-25-0268-Supplementary-3.pdf-21-SOX13

Genes (19): GPR65 ZNF366 ASZ1 PTPRQ PRAG1 RALY NCOR1 CCDC177 VIP ANO3 CBARP TMOD4 TMEFF2 CD200 STAT4 ILDR1 SH3BP1 COL7A1 VWCE
Column: ab-25-0268-Supplementary-3.pdf-23-Pld4

Genes (23): UNC80 ANKRD13B CDH1 CAMK1G IL6 RGS6 FRMPD4 SLC35D3 CCL8 BIN2 GRID2 DNAH12 CWH43 MAP3K19 RAB3C MKI67 KRT14 HK1 FBP2 CENPT ROBO4 FBXO15 CTLA4
Column: ab-25-0268-Supplementary-3.pdf-24-KIF20A

Genes (22): TEK GPR183 SLC34A1 OR51E2 GANAB CDCA4 VNN1 WT1 CAPN9 GCNT2 A2ML1 KRT19 OSTN LRRC2 ST18 TH KMO SUFU KIAA0825 TNFSF13B CEP350 CACNA2D3
Column: ab-25-0268-Supplementary-3.pdf-25-LAMB3

Genes (16): TSPAN13 TGM3 CRACDL CHGA SKA1 HTR5A TIRAP CALN1 DLX5 GPR37 ZDHHC20 ARSD H2AC20 GYS2 SLC25A21 CYP2C19
Column: ab-25-0268-Supplementary-3.pdf-26-SLC13A3

Genes (15): LYG2 CFAP54 ERCC4 CFAP161 LIF CSTA TK1 ATAD2 RASL12 MUC5B MPZL2 SLC17A9 STING1 ABI3BP TSPAN2
Column: ab-25-0268-Supplementary-3.pdf-27-cckar

Genes (27): TRPC7 TST ZMAT4 C10orf90 COLEC10 HTR1D P2RY1 KCNJ3 ARHGAP8 GUCA1A MYO7B LMOD3 HMX1 AGT RUFY4 FBXO33 CX3CR1 SAP30L CLEC2D GLRX PRLHR MTRFR CYP2J2 CMTM8 PLIN1 PMP2 HEPHL1
Column: ab-25-0268-Supplementary-3.pdf-28-Nipal2

Genes (19): KCNMB2 PCDHA2 PODXL AHR AADACL4 KCNQ4 TECTB SLC26A9 TMEM269 ENPP3 PVALB KRT8 CHRNA9 MAB21L4 CIB3 GSC MEGF11 MAEL ITGB3
Column: ab-25-0268-Supplementary-3.pdf-29-SPTLC3

Genes (18): KCNH1 SCARF1 CCR7 PRICKLE1 SYT5 IL34 POLR3G GRID2IP CCKAR C4B TCF21 COQ3 COL22A1 SCNN1A TMEM72 NEIL3 RXFP3 ESR2
Column: ab-25-0268-Supplementary-3.pdf-30-CNTNAP5

Genes (15): CLMN EPAS1 FLNB FABP4 KLF15 EPHB1 TSPAN4 ACTA2 CCN2 ABCC9 RDH10 GSN FBLN1 TENT5C SLC15A2
Column: ab-25-0268-Supplementary-4.pdf-0-Symbol

Genes (15): CACNB4 SERPINB2 DEPTOR PDE7B TEX2 CCN1 YPEL1 STC2 PIK3R1 SFXN1 COL14A1 FSTL1 FAM174B PLPP1 COL11A1
Column: ab-25-0268-Supplementary-4.pdf-1-Serpinf1

Genes (21): PPP1R3C ZBTB16 CEMIP2 IGFBP5 FN1 CD36 TNC PKP2 SH3D19 BTG1 LINGO1 PIEZO2 ECRG4 SLC40A1 CCDC80 ACKR3 MYH9 TAGLN MYL9 IGFBP4 LRRN4
Column: ab-25-0268-Supplementary-4.pdf-2-CEMIP

Genes (17): SORCS2 MYLIP LVRN TIMP3 GASK1B DPT FADS2 MYO1D DST TIMP4 PDGFD FGFR3 MFAP5 TUBB6 CCN5 ANLN ITGA4
Column: ab-25-0268-Supplementary-4.pdf-3-APOA1

Genes (19): CHKA NTN1 SEMA3D CD44 ICOSLG MYO10 SPRY2 LHFPL6 COL12A1 ASPN NT5E SMC4 PLAC9 PTPRZ1 SLC5A3 ACTN1 PERP MGLL ENPP2
Column: ab-25-0268-Supplementary-4.pdf-4-LY86

Genes (17): ST8SIA2 SPECC1 H1-2 GJC1 ADGRL3 CTHRC1 STK17A PARD6B SRGAP3 WNT11 OGN ODC1 SLC6A2 ENPP1 NSD2 LAMA2 MXRA5
Column: ab-25-0268-Supplementary-4.pdf-5-adam22

Genes (17): RUMY1 CALD1 MKX VEGFD TMSB15B ALCAM CYTL1 KERA TNFRSF11B UHRF1 PRG4 PAK1 NCAM2 SLC66A3 DHRS7 CTNNA3 HRH1
Column: ab-25-0268-Supplementary-4.pdf-6---

Genes (13): CES1 PTGFRN ARAP2 ARHGEF5 CSRP1 MLF1 TMEM132C ADRA2A STARD5 ACTC1 SFMBT1 ANKRD6 MET
Column: ab-25-0268-Supplementary-4.pdf-7-ADAM19

Genes (16): PDLIM1 LMCD1 VIL1 ADAMTS8 HTR2A CNN2 IGFBP3 CBX7 DLL4 IGF2 CXCL8 MYO1B MUC5AC SYNE1 EXPH5 C1QTNF3
Column: ab-25-0268-Supplementary-4.pdf-8-SPHKAP

Genes (17): TRIM2 TES EPHA5 RFLNA ADRB2 SLC68A1 RRM2 COL24A1 FGD4 DEPTOR ITGA11 KPNA2 INHBA SOX11 NFATC2 CWH43 SLC2A5
Column: ab-25-0268-Supplementary-4.pdf-9-EDN3

Genes (17): F3 CHAC1 S1PR1 AKR1D1 SALL4 NRG3 HSPH1 CHRM4 CHRNA7 SRPX2 PROX1 ANKRD29 LOXL3 PTGER4 TLL1 FCGBP LRRC42
Column: ab-25-0268-Supplementary-4.pdf-10-ASTN2

Genes (19): CCND3 CDH20 KLF2 NCALD GABRR2 TPST1 RIPK2 PHYHD1 ACVR1C TFPI2 PROKR1 NPM3 MPZL2 MMP13 NIPBL DPP10 KCTD16 CP CERS6
Column: ab-25-0268-Supplementary-4.pdf-11-ACPP

Genes (16): AADAC CCL4 CA8 ITGA6 RIMS1 HTR2C ARHGEF28 PHAF1 PCDH10 SLC6A15 MAP1LC3C ANO1 COL21A1 CRYBG1 ACOT7 CRMP1
Column: ab-25-0268-Supplementary-4.pdf-12-RNF152

Genes (17): NPR2 SAMD9L OPN1LW LAYN PCOLCE2 GYG2 CHSY3 UCHL1 ARHGEF4 LRATD2 DUSP1 CACNG3 LYZ FST RSPO3 MYOCD CPM
Column: ab-25-0268-Supplementary-4.pdf-13-GRIA2

Genes (18): MBOAT1 HTR2B FABP5 FGD5 SAMD12 HAPLN1 AGTRAP DCHS2 STMN2 NCAM1 FABP7 CLEC2D C7 DUSP14 ALDOB PDLIM4 SFMBT2 SLC25A43
Column: ab-25-0268-Supplementary-4.pdf-14---

Genes (22): SERPINB12 SGCG PCDH17 CFAP54 RPGR HS3ST1 RHOBTB1 CAPRIN2 ALK SDC4 TGFBR2 CHST11 PATJ IFITM5 SLC25A12 EPCAM PCDH20 CABCOCO1 KLHL14 MMP9 PRDM8 CDH2
Column: ab-25-0268-Supplementary-4.pdf-15-UBAP2

Genes (17): DIAPH3 CDH5 FREM1 BPI CNTNAP2 CDK2AP1 IGSF10 ZNF326 ITGB4 IL20RA KCTD12 C10orf71 DCLK2 MYRIP PRKG1 SPTLC3 SLC4A11
Column: ab-25-0268-Supplementary-4.pdf-16-LRRC8B

Genes (17): SNTG1 ADAMTS19 HPGD RASSF6 RHPN2 EFNB2 KALRN MUC5B RERGL NWD2 P2RY8 DGAT2 GAS2L3 KCNS3 NSG1 KCNJ8 FNDC1
Column: ab-25-0268-Supplementary-4.pdf-17-CACNA1G

Genes (20): GEM COL20A1 EML5 SLC13A3 LRRC7 PTHLH AKAP6 KCNAB1 BRINP3 KCNK12 LRR1 CLDN5 DCK PCSK1 C3orf52 VPS11 MRC1 XKR4 IRAG1 UEVLD
Column: ab-25-0268-Supplementary-4.pdf-18-TOX

Genes (13): EPHA2 LRATD1 DIPK1C RUNX2 FSTL4 KIF14 SPINT1 ELMOD1 MARCKS BUB1B ENDOD1 ALS2CL DUSP5
Column: ab-25-0268-Supplementary-4.pdf-19-SLC16A12

Genes (19): SHROOM3 TACC2 NKD1 LHX8 PCDH9 ADGRV1 COL14A1 GOLM1 SLC2A12 TOX3 RASSF9 CUBN MMEL1 GABRB3 SLA ADORA2B TENM1 PKDCC GPR26
Column: ab-25-0268-Supplementary-4.pdf-20-MME

Genes (20): RAB11FIP4 SHTN1 CWC27 MGP EPHA6 THY1 EML6 RAPGEF4 BDH1 PI15 RACGAP1 PALLD CCDC141 KIAA1217 GFRA4 ADAMTS19 SMAD2 PKIG ANKRD9 KCNJ12
Column: ab-25-0268-Supplementary-4.pdf-21-ACTA1

Genes (17): RGS3 MYBL1 FKBP5 ACKR2 VAT1L LBH FGF2 PTPRO UMODL1 CKAP2 MAOA INCENP KCNK2 LNX2 GAS2 E2F7 CIT
Column: ab-25-0268-Supplementary-4.pdf-22-AFF3

Genes (17): SLC38A3 SLC27A6 SLC2A6 PALM HTR1A RASL11A TMEM40 COL19A1 UBE2R2 CLCN4 CHRM3 MCM10 CDK18 CSRP2 GUCY1A1 GCNT7 WDFY2
Column: ab-25-0268-Supplementary-4.pdf-23-DERL2

Genes (17): ELAPOR1 NOX3 PLK1 PTP4A3 HBEGF FOLH1 STIMATE LSMEM1 LRP2 MARVELD2 LRRC4C CENPF RBM25 SLITRK6 PLAAT1 NEGR1 TRPC4
Column: ab-25-0268-Supplementary-4.pdf-24-GRIK2

Genes (16): SOCS3 GSDME COBL MUC6 PLXND1 HSPB1 KCNV1 MEOX1 SCAMP1 USP13 KBTBD3 COLEC11 GUCY1A2 FAM219A ITGB3 LUZP2
Column: ab-25-0268-Supplementary-4.pdf-25-MYB

Genes (17): PTPRQ SLC19A3 GRK5 ZPLD1 TMEM71 IL18R1 ANGPTL5 PCLO SHANK2 PLXNB1 LAMP3 ALDH1A1 KRT7 CHD1 MYBPC3 BTG1 ERC2
Column: ab-25-0268-Supplementary-4.pdf-26-lrmp

Genes (17): NUAK2 OPN5 KNL1 FRRS1 LRRK1 MRGPRD TNIP3 RHOU IL6 STEAP4 HNRNPDL BLVRA TMEM35B HMGCLL1 FLT1 FABP3 UBQLN1
Column: ab-25-0268-Supplementary-4.pdf-27-ZNF131

Genes (20): PGCKA1 TC2N CDCA8 DEPDC1 FAM181B PLA2G4A IL7R CADM2 PRRG4 RD3 IPO7 RERG PDZD2 MAP7 HECW1 ST8SIA5 BTF3 FSTL5 NSUN5 C1orf116
Column: ab-25-0268-Supplementary-4.pdf-28-Nyx

Genes (17): SYT13 DSC2 MAP3K19 HOMER1 RHOC CHGA GPR85 CCL4 ASAP1 ANXA8 SPAG17 RBM38 CEP350 CAPN3 TAC1 PTGS2 PTPRR
Column: ab-25-0268-Supplementary-4.pdf-29-Rasa1

Genes (17): TASL TEK BMPR1B SH2D4B KIF6 SELP ENPP6 CMYA5 ARK2N HSPB8 CDCP1 ODAD2 FGF10 ST6GALNAC2 ABCA4 ST6GALNAC5 CNKSR3
Column: ab-25-0268-Supplementary-4.pdf-30-CEP55

Genes (15): RAB3C DHRS9 SSX2IP SERPINB10 CDC45 GREB1L GFRA2 IL22RA2 ARSD CFAP43 GPBP1 TARDBP PARP8 HS6ST3 HHLA2
Column: ab-25-0268-Supplementary-4.pdf-31-TINAG

Genes (15): NTN4 KCMF1 MDH1 ACE CCL4 B3GALNT1 ZSWIM6 CNR1 ARRDC2 C3 ATP6V0D2 AKR1B10 RASGEF1C DLL1 GABRD
Column: ab-25-0268-Supplementary-4.pdf-32---

Genes (17): MLKL CFAP97D1 RWDD2B NFATC1 CDHR5 CLIC5 PLIN1 SLC66A2 PLCXD3 PRDM1 PPBP SLIT2 PTPRU GPR12 CSF2RA ERI2 CCL3
Column: ab-25-0268-Supplementary-4.pdf-33-ERCC6L

Genes (16): MIER3 GABRP TIRAP RIBC2 IL33R SHISAL1 SLC39A12 PDLIM7 FAT2 KIF5C TBXA2R GATA6 VGLL1 GPR158 SLC19A3 DNAH12
Column: ab-25-0268-Supplementary-4.pdf-34-SLC46A2

Genes (18): WNT2B KIF2A OR51G2 TGM3 ESYT3 CACNA1H MYCT1 TLL2 ANGPT2 BLNK TLR6 KIF18A MCOLN3 BMP3 CDH8 FGF19 CERS3 CCN2
Column: ab-25-0268-Supplementary-4.pdf-35-SKA3

Genes (17): MAOB TUBA4A HORMAD2 UNC5C WNT7B COL25A1 C6 ACP2 LYPD1 SLC9A4 SLC22A4 MINAR1 PAQR9 SMAD7 AHR GJA8 CRIP1
Column: ab-25-0268-Supplementary-4.pdf-36-GMFB

Genes (14): CBLN2 TFCP2L1 PRRT1B CTLA4 MRPS6 CENPE DNAH5 BICD1 GATA2 PREX2 C4A AQP4 TFPI2 DTNBP1
Column: ab-25-0268-Supplementary-4.pdf-37---

Genes (18): ADTRP CCNB3 SCN2A BDNF SV2A FGL1 COL9A2 PM20D1 LIN7A PTPRU CHCHD7 CCDC181 MYO5C USP18 TENT5A CSMD3 HSPB7 IER3IP1
Column: ab-25-0268-Supplementary-4.pdf-38-RND2

Genes (18): OR51E2 ASCL4 SLC24A2 CCDC180 P2RY1 ZNF831 PLCD3 STAT4 UGT8 NLGN4X LAMC2 TPH2 CACNA1D FRMD3 LAMA1 GRM4 CXCL8 CDH4
Column: ab-25-0268-Supplementary-4.pdf-39-Tesk1

Genes (15): LIPC IL18 EML6 SLC13A4 PRAG1 LIX1 GNAZ TMPRSS15 VIPR1 CD300E GLRX SRGAP1 GDNF COL26A1 EPHX2
Column: ab-25-0268-Supplementary-4.pdf-40-Mlxipl

Genes (16): CENPO CPA2 FOXF1 DCSTAMP ATP10B PHACTR1 AFP B3GALT2 WNT16 GVQW3 CENPN PSAP STK35 NGF CDK7 SAP30BP
Column: ab-25-0268-Supplementary-4.pdf-41-Pcdh19

Genes (14): SCG2 DSP GLRA1 EMB CBR1 RBPMS2 DCDC2 ADCY1 ITPRID1 PPP2R2C ANO8 GPR139 B3GNT7 MUC2
Column: ab-25-0268-Supplementary-4.pdf-42-C11orf96

Genes (18): PPFIA2 CHRNA5 PLS1 SERPINB10 ANKRD1 PIK3C2G NOX4 RASGRP1 SERPINB4 ATP8A2 SELE AFF3 GNG2 MYO15A PTPN4 LIF ABCG4 KIF18B
Column: ab-25-0268-Supplementary-4.pdf-43-PIAS2

Genes (12): NFASC SCN3B LDLRAD1 SLC7A9 DACH1 WDR93 COL10A1 KRT75 PCDH1 ISM2 IL18RAP TFAP2C
Column: ab-25-0268-Supplementary-4.pdf-44-Il21r

Genes (15): HDAC9 CAMK1G ZNF536 ELAPOR2 GRP KCNMB2 ANKRD13B PGR SNX31 SPC25 EXOC3L2 SRL DDC GCNT2 MOCS2
Column: ab-25-0268-Supplementary-4.pdf-45-ALB

Genes (15): FGB SLC34A2 SLC6A4 ALDH8A1 ADGRG4 CASQ2 UNC80 COL8A2 MYO7A DNAH17 HMGB2 XKR5 FREM1 LRRC3B NKX6-2
Column: ab-25-0268-Supplementary-4.pdf-46-NCOA7

Genes (18): GUCA1A SGIP1 SAMSN1 TACR3 ESRP2 SCEL GPER1 SOX3 PLAU CD3E ALOX5AP DCC NSDHL VSTM5 CHRNA9 EEF1A2 TRPM1 CD200
Column: ab-25-0268-Supplementary-4.pdf-47-NXPH1

Genes (15): MKI67 VLDLR CDH17 OPN3 TMPRSS11E PTPRT SOWAHA VWDE TNNI3K TSPAN2 GABRA5 ZSWIM6 OCA2 CRACDL KCMF1
Column: ab-25-0268-Supplementary-4.pdf-48-ANO9

Genes (19): RUNDC3B ZNF804B PLAU HOXC13 KIFBP IL1RAPL1 NAT1 MEIOB DLGAP1 ZP2 SKA3 BRINP1 AADACL4 GRIP1 PLPPR5 CBARP CD200R1 DSG2 PLA2G4E
Column: ab-25-0268-Supplementary-4.pdf-49-LRRC66

Genes (15): NAT1 TAF4 ARHGEF26 IFNA1 ARNT2 KLHL31 KCNA5 AMPD1 PLA2G12B RAPGEF3 RHCG PCSK9 CSPG5 TMEM72 C1QTNF7
Column: ab-25-0268-Supplementary-4.pdf-53-TMEM132B

Genes (16): TJP3 TMEFF2 TPD52L1 ALPL OVCH1 FAM237A CCDC69 DOK2 C6orf118 SPTB ERICH6 C14orf132 GATM CCDC170 CHD1 CYP2W1
Column: ab-25-0268-Supplementary-4.pdf-54-SLC1A1

Genes (13): TRAF3IP3 PLVAP CNGA3 SLC17A6 MAP7D2 TRPC6 GANAB MEP1A CLTRN SOX21 CIMIP5 AP4S1 SLC17A8
Column: ab-25-0268-Supplementary-4.pdf-55-Kdf1

Genes (18): GALNT14 PLA1A ACE2 RHOH PRDX3 THRB COLQ ZFAND5 PPP4R4 FZD10 CYP1B1 LIPA AK9 AMER2 TRAPPC3L A2ML1 ENPP5 CALHM6
Column: ab-25-0268-Supplementary-4.pdf-56-NEXN

Genes (14): PLD5 ANKDD1B NIM1K SLAIN1 TGFBI ATP12A RASL12 VWA3B TNNT2 RNF182 MYZAP SH3BP1 DCAF12 SLC26A9
Column: ab-25-0268-Supplementary-4.pdf-57-Onecut2

Genes (17): ABCC2 ABRA RICTOR SLC9A2 CACNG4 FHAD1 CFAP221 CXCL8 VASH1 TENT5C DPYS CCKAR ENPEP ADCYAP1 FRMPD4 CCL20 METTL24
Column: ab-25-0268-Supplementary-4.pdf-58-Ctif

Genes (17): TUBA3C ASIC1 ARHGEF33 ITGBL1 CETP NRIP3 STAB2 CSF2RA DLGAP5 SH3GL2 TMEM171 ADGRG1 S100Z IL9R VPS33B EML6 LRIT3
Column: ab-25-0268-Supplementary-4.pdf-59-Stxbp6

Genes (23): KIT ETNPPL TEK PDGFB ERBB4 SRD5A2 MET PCYT1B CACNG4 PLPPR4 KDR ANGPT2 AKR1D1 FLT4 RASGRP3 ANGPTL4 VEGFD FABP7 CHKA PNPLA2 DGAT2 ACSL5 FLT1
Column: ab-25-0268-Supplementary-5.pdf-0-name

Genes (20): GPD1 DUSP4 PIK3R1 SYNJ2 FOS FGF16 DUSP5 INPP5D NR4A1 IGF1 FABP3 NGF PLPP1 PLCB2 MBOAT1 IL6 RAC2 UGT8 PLD4 RHOB
Column: ab-25-0268-Supplementary-5.pdf-1-CSF1

Genes (23): ST8SIA1 WNT7B WNT16 FUT7 PIK3R1 SFRP1 HSPA2 IGF2 NFATC2 PDGFD FUT9 RRAS2 SFRP2 PRKAA2 PTGS2 NFATC1 MMP7 SIRT1 WNT2B SFRP4 RHOB SERPINF1 ST3GAL2
Column: ab-25-0268-Supplementary-6.pdf-0-name

Genes (24): ELOVL7 DHCR7 MBOAT2 MGLL ELOVL5 FABP6 NSDHL EPHX2 FADS1 FAT2 PLB1 FABP7 FAT1 IGF1 FAT4 PLA2G12B PLA2G4A GPD1 MBOAT1 TGFB2 SLC27A6 ENPP6 WNT5A KLF2
Column: ab-25-0268-Supplementary-6.pdf-1-NGF

Genes (24): FAXDC2 PLPP4 SMPD3 PNPLA2 PCYT1B CD36 ETNPPL FADS2 PISD FABP3 CSPG4 SPTLC3 LIPC UGT8 PLPP1 CHSY3 FABP5 DGKB FABP4 DGAT2 CSF1 CERS6 CHKA CHST11
Column: ab-25-0268-Supplementary-6.pdf-2-SELENOI

Genes (24): FGF9 FZD7 CACNA1B CAT LRP5 PDGFRA B3GNT7 CSGALNACT1 BAMBI FLT4 BDNF FGF19 CACNG4 CACNG3 ANGPT2 FGF2 TEK SMAD2 IL6 LRP6 FLT1 EFNA5 MET VEGFD
Column: ab-25-0268-Supplementary-6.pdf-3-GPX3

Paper: PMC12754461
